Paper: PMC9522735
Gene lists read by software from the paper's tables and supplementary files (Rummagene). Names were converted to human gene symbols, whatever the organism studied; row order is not kept.

Column: 125_2022_Article_5720.nxml--Gene
Caption: Autosomal recessive syndromes featuring insulin deficiency include Wolfram syndrome (WFS**1**)  Examples of complex diabetes syndromesWFS1EIF2AK3RFX6Various mitochondrial DNA mutationsPIK3R1LMNAZMPSTE24LMNAWRNBLMPOLD1NSMCE2ALMS1PCNTPOC1A
Genes (12): ALMS1, POC1A, RFX6, BLM, EIF2AK3, LMNA, PCNT, PIK3R1, WRN, NSMCE2, WFS1, POLD1
